Gene lists read by software from the paper's tables and supplementary files (Rummagene). Names were converted to human gene symbols, whatever the organism studied; row order is not kept.

Genes (5): ADCY1, ADCY2, ADCY3, ADCY4, ADCY5
Column: main.nxml--ID
Caption: substitution of various substitutes at different positions on the original templates of molecules [29, 3**5**]  Structural alteration of Compound 41 and Predicted pGI50 and Leverage limitAC1AC2AC3AC4AC5

Paper: PMC7110328
